Paper: PMC9252337
Gene lists read by software from the paper's tables and supplementary files (Rummagene). Names were converted to human gene symbols, whatever the organism studied; row order is not kept.

Column: supp2-3178295.xlsx-Supplementary_Table_1-Gene
Caption: Supplementary materials
Genes (17): TPH1, DRD2, ANKK1, CA12, GRIN2B, COMT, MTARC1, TPH2, NOCT, ARC, DBH, BDNF, FOSB, C8B, OPRM1, HTR1B, DRD3
